Paper: PMC10829547
Gene lists read by software from the paper's tables and supplementary files (Rummagene). Names were converted to human gene symbols, whatever the organism studied; row order is not kept.

Column: mmc1.docx-1-Gene_name
Genes (14): COL1A1, COL3A1, DMP1, DSPP, FN1, FNDC5, IL10, IL4, IL6, ITGA4, ITGA5, ITGB1, TGFB1, TGFB2
